Paper: PMC11599456
Gene lists read by software from the paper's tables and supplementary files (Rummagene). Names were converted to human gene symbols, whatever the organism studied; row order is not kept.

Column: mmc2.pdf-0-Gene_name
Genes (15): IPO4, IPO5, IPO7, IPO8, IPO9, KPNA1, KPNA2, KPNA3, KPNA4, KPNA5, KPNA6, KPNB1, TNPO1, TNPO2, TNPO3

Column: mmc2.pdf-1-Unnamed_0
Genes (16): BHLHE40, BHLHE41, BMAL1, CIART, CLOCK, CRY1, CRY2, DBP, GAPDH, NFIL3, NR1D1, NR1D2, PER1, PER2, PER3, RPLP0
